Paper: PMC9468875
Gene lists read by software from the paper's tables and supplementary files (Rummagene). Names were converted to human gene symbols, whatever the organism studied; row order is not kept.

Column: DataSheet1.xls-Table_S1-Unnamed_1
Caption: Click here for additional data file
Genes (762): ACKR1, ACKR2, ACKR3, ACKR4, ACKR5, ADCYAP1R1, ADGRA1, ADGRA2, ADGRA3, ADGRB1, ADGRB2, ADGRB3, ADGRD1, ADGRD2, ADGRE1, ADGRE2, ADGRE3, ADGRE5, ADGRF1, ADGRF3, ADGRF4, ADGRF5, ADGRG1, ADGRG2, ADGRG3, ADGRG4, ADGRG5, ADGRG6, ADGRG7, ADGRL1, ADGRL2, ADGRL3, ADGRL4, ADGRV1, ADORA1, ADORA2A, ADORA2B, ADORA3, ADRA1A, ADRA1B, ADRA1D, ADRA2A, ADRA2B, ADRA2C, ADRB1, ADRB2, ADRB3, AGTR1, AGTR2, APLNR, AVPR1A, AVPR1B, AVPR2, BDKRB1, BDKRB2, BRS3, C3AR1, C5AR1, C5AR2, CALCR, CALCRL, CASR, CCKAR, CCKBR, CCR1, CCR10, CCR2, CCR3, CCR4, CCR5, CCR6, CCR7, CCR8, CCR9, CCRL2, CELSR1, CELSR2, CELSR3, CHRM1, CHRM2, CHRM3, CHRM4, CHRM5, CMKLR1, CMKLR2, CNR1, CNR2, CRHR1, CRHR2, CX3CR1, CXCR1, CXCR2, CXCR3, CXCR4, CXCR5, CXCR6, CYSLTR1, CYSLTR2, DRD1, DRD2, DRD3, DRD4, DRD5, EDNRA, EDNRB, F2R, F2RL1, F2RL2, F2RL3, FFAR1, FFAR2, FFAR3, FFAR4, FPR1, FPR2, FPR3, FSHR, FZD1, FZD10, FZD2, FZD3, FZD4, FZD5, FZD6, FZD7, FZD8, FZD9, GABBR1, GABBR2, GALR1, GALR2, GALR3, GCGR, GHRHR, GHSR, GIPR, GLP1R, GLP2R, GNRHR, GPBAR1, GPER1, GPR101, GPR107, GPR119, GPR12, GPR132, GPR135, GPR137, GPR137B, GPR139, GPR141, GPR142, GPR143, GPR146, GPR148, GPR149, GPR15, GPR150, GPR151, GPR152, GPR153, GPR156, GPR157, GPR158, GPR160, GPR161, GPR162, GPR17, GPR171, GPR173, GPR174, GPR176, GPR179, GPR18, GPR183, GPR19, GPR20, GPR21, GPR22, GPR25, GPR26, GPR27, GPR3, GPR31, GPR32, GPR33, GPR34, GPR35, GPR37, GPR37L1, GPR39, GPR4, GPR42, GPR45, GPR50, GPR52, GPR55, GPR6, GPR61, GPR62, GPR63, GPR65, GPR68, GPR75, GPR78, GPR82, GPR83, GPR84, GPR85, GPR87, GPR88, GPRC5A, GPRC5B, GPRC5C, GPRC5D, GPRC6A, GRM1, GRM2, GRM3, GRM4, GRM5, GRM6, GRM7, GRM8, GRPR, HCAR1, HCAR2, HCAR3, HCRTR1, HCRTR2, HRH1, HRH2, HRH3, HRH4, HTR1A, HTR1B, HTR1D, HTR1E, HTR1F, HTR2A, HTR2B, HTR2C, HTR4, HTR5A, HTR6, HTR7, KISS1R, LGR4, LGR5, LGR6, LHCGR, LPAR1, LPAR2, LPAR3, LPAR4, LPAR5, LPAR6, LTB4R, LTB4R2, MAS1, MAS1L, MC1R, MC2R, MC3R, MC4R, MC5R, MCHR1, MCHR2, MLNR, MRGPRD, MRGPRE, MRGPRF, MRGPRG, MRGPRX1, MRGPRX2, MRGPRX3, MRGPRX4, MTNR1A, MTNR1B, NMBR, NMUR1, NMUR2, NPBWR1, NPBWR2, NPFFR1, NPFFR2, NPSR1, NPY1R, NPY2R, NPY4R, NPY5R, NTSR1, NTSR2, OPN1LW, OPN1MW, OPN1SW, OPN3, OPN4, OPN5, OPRD1, OPRK1, OPRL1, OPRM1, OR10A2, OR10A3, OR10A4, OR10A5, OR10A6, OR10A7, OR10AD1, OR10AG1, OR10C1, OR10G2, OR10G3, OR10G4, OR10G7, OR10G8, OR10G9, OR10H1, OR10H2, OR10H3, OR10H4, OR10H5, OR10J1, OR10J5, OR10K1, OR10K2, OR10P1, OR10Q1, OR10R2, OR10S1, OR10T2, OR10V1, OR10W1, OR10X1, OR10Z1, OR11A1, OR11G2, OR11H1, OR11H12, OR11H4, OR11H6, OR11L1, OR12D2, OR12D3, OR13A1, OR13C2, OR13C3, OR13C4, OR13C5, OR13C8, OR13C9, OR13D1, OR13F1, OR13G1, OR13H1, OR13J1, OR14A16, OR14C36, OR14I1, OR14J1, OR1A1, OR1A2, OR1B1, OR1C1, OR1D2, OR1D4, OR1D5, OR1E1, OR1E2, OR1F1, OR1G1, OR1I1, OR1J1, OR1J2, OR1J4, OR1K1, OR1L1, OR1L3, OR1L4, OR1L6, OR1L8, OR1M1, OR1N1, OR1N2, OR1Q1, OR1S1, OR1S2, OR2A12, OR2A14, OR2A2, OR2A25, OR2A4, OR2A5, OR2A7, OR2AE1, OR2AG1, OR2AG2, OR2AK2, OR2AT4, OR2B11, OR2B2, OR2B3, OR2B6, OR2C1, OR2C3, OR2D2, OR2D3, OR2F1, OR2F2, OR2G2, OR2G3, OR2G6, OR2H1, OR2H2, OR2J2, OR2J3, OR2K2, OR2L13, OR2L2, OR2L3, OR2L8, OR2M2, OR2M3, OR2M4, OR2M5, OR2M7, OR2S2, OR2T1, OR2T10, OR2T11, OR2T12, OR2T2, OR2T27, OR2T29, OR2T3, OR2T33, OR2T34, OR2T35, OR2T4, OR2T5, OR2T6, OR2T8, OR2V2, OR2W1, OR2W3, OR2Y1, OR2Z1, OR3A1, OR3A2, OR3A3, OR4A15, OR4A16, OR4A47, OR4A5, OR4B1, OR4C11, OR4C12, OR4C13, OR4C15, OR4C16, OR4C3, OR4C45, OR4C46, OR4C6, OR4D1, OR4D10, OR4D11, OR4D2, OR4D5, OR4D6, OR4D9, OR4E2, OR4F15, OR4F17, OR4F21, OR4F5, OR4F6, OR4K1, OR4K13, OR4K14, OR4K15, OR4K17, OR4K2, OR4K5, OR4L1, OR4M1, OR4M2, OR4N2, OR4N4, OR4N5, OR4P4, OR4Q3, OR4S1, OR4S2, OR4X1, OR4X2, OR51A2, OR51A4, OR51A7, OR51B2, OR51B4, OR51B5, OR51B6, OR51D1, OR51E1, OR51E2, OR51F1, OR51F2, OR51G1, OR51G2, OR51I1, OR51I2, OR51L1, OR51M1, OR51Q1, OR51S1, OR51T1, OR51V1, OR52A1, OR52A5, OR52B2, OR52B4, OR52B6, OR52D1, OR52E2, OR52E4, OR52E6, OR52E8, OR52H1, OR52I1, OR52I2, OR52J3, OR52K1, OR52K2, OR52L1, OR52M1, OR52N1, OR52N2, OR52N4, OR52N5, OR52R1, OR52W1, OR56A1, OR56A3, OR56A4, OR56A5, OR56B1, OR56B4, OR5A1, OR5A2, OR5AC2, OR5AK2, OR5AN1, OR5AP2, OR5AR1, OR5AS1, OR5AU1, OR5B12, OR5B17, OR5B2, OR5B21, OR5B3, OR5C1, OR5D13, OR5D14, OR5D16, OR5D18, OR5F1, OR5H1, OR5H14, OR5H15, OR5H2, OR5H6, OR5I1, OR5J2, OR5K1, OR5K2, OR5K3, OR5K4, OR5L1, OR5L2, OR5M1, OR5M10, OR5M11, OR5M3, OR5M8, OR5M9, OR5P2, OR5P3, OR5T1, OR5T2, OR5T3, OR5V1, OR5W2, OR6A2, OR6B1, OR6B2, OR6B3, OR6C1, OR6C2, OR6C3, OR6C4, OR6C6, OR6C65, OR6C68, OR6C70, OR6C74, OR6C75, OR6C76, OR6F1, OR6K2, OR6K3, OR6K6, OR6M1, OR6N1, OR6N2, OR6P1, OR6Q1, OR6S1, OR6T1, OR6V1, OR6X1, OR6Y1, OR7A10, OR7A17, OR7A5, OR7C1, OR7C2, OR7D2, OR7D4, OR7E24, OR7G1, OR7G2, OR7G3, OR8A1, OR8B12, OR8B2, OR8B3, OR8B4, OR8B8, OR8D1, OR8D2, OR8D4, OR8G1, OR8G5, OR8H1, OR8H2, OR8H3, OR8I2, OR8J1, OR8J3, OR8K1, OR8K3, OR8K5, OR8S1, OR8U1, OR8U3, OR9A2, OR9A4, OR9G4, OR9I1, OR9K2, OR9Q1, OR9Q2, OXER1, OXGR1, OXTR, P2RY1, P2RY10, P2RY11, P2RY12, P2RY13, P2RY14, P2RY2, P2RY4, P2RY6, P2RY8, PRLHR, PROKR1, PROKR2, PTAFR, PTGDR, PTGDR2, PTGER1, PTGER2, PTGER3, PTGER4, PTGFR, PTGIR, PTH1R, PTH2R, QRFPR, RGR, RHO, RRH, RXFP1, RXFP2, RXFP3, RXFP4, S1PR1, S1PR2, S1PR3, S1PR4, S1PR5, SCTR, SMO, SSTR1, SSTR2, SSTR3, SSTR4, SSTR5, SUCNR1, TAAR1, TAAR2, TAAR5, TAAR6, TAAR8, TAAR9, TACR1, TACR2, TACR3, TAPT1, TAS1R1, TAS1R2, TAS1R3, TAS2R1, TAS2R10, TAS2R13, TAS2R16, TAS2R19, TAS2R20, TAS2R3, TAS2R30, TAS2R31, TAS2R38, TAS2R39, TAS2R4, TAS2R40, TAS2R41, TAS2R42, TAS2R43, TAS2R46, TAS2R5, TAS2R50, TAS2R60, TAS2R7, TAS2R8, TAS2R9, TBXA2R, TPRA1, TRHR, TSHR, UTS2R, VIPR1, VIPR2, VN1R1, VN1R2, VN1R4, VN1R5, XCR1, XPR1

Column: DataSheet1.xls-Table_S1-Unnamed_2
Caption: Click here for additional data file
Genes (764): ACKR1, ACKR2, ACKR3, ACKR4, ACKR5, ADCYAP1R1, ADGRA1, ADGRA2, ADGRA3, ADGRB1, ADGRB2, ADGRB3, ADGRD1, ADGRD2, ADGRE1, ADGRE2, ADGRE3, ADGRE5, ADGRF1, ADGRF3, ADGRF4, ADGRF5, ADGRG1, ADGRG2, ADGRG3, ADGRG4, ADGRG5, ADGRG6, ADGRG7, ADGRL1, ADGRL2, ADGRL3, ADGRL4, ADGRV1, ADORA1, ADORA2A, ADORA2B, ADORA3, ADRA1A, ADRA1B, ADRA1D, ADRA2A, ADRA2B, ADRA2C, ADRB1, ADRB2, ADRB3, AGTR1, AGTR2, APLNR, AVPR1A, AVPR1B, AVPR2, BDKRB1, BDKRB2, BRS3, C3AR1, C5AR1, C5AR2, CALCR, CALCRL, CASR, CCKAR, CCKBR, CCR1, CCR10, CCR2, CCR3, CCR4, CCR5, CCR6, CCR7, CCR8, CCR9, CCRL2, CELSR1, CELSR2, CELSR3, CHRM1, CHRM2, CHRM3, CHRM4, CHRM5, CMKLR1, CMKLR2, CNR1, CNR2, CRHR1, CRHR2, CX3CR1, CXCR1, CXCR2, CXCR3, CXCR4, CXCR5, CXCR6, CYSLTR1, CYSLTR2, DRD1, DRD2, DRD3, DRD4, DRD5, EDNRA, EDNRB, F2R, F2RL1, F2RL2, F2RL3, FFAR1, FFAR2, FFAR3, FFAR4, FPR1, FPR2, FPR3, FSHR, FZD1, FZD10, FZD2, FZD3, FZD4, FZD5, FZD6, FZD7, FZD8, FZD9, GABBR1, GABBR2, GALR1, GALR2, GALR3, GCGR, GHRHR, GHSR, GIPR, GLP1R, GLP2R, GNRHR, GPBAR1, GPER1, GPR101, GPR107, GPR119, GPR12, GPR132, GPR135, GPR137, GPR137B, GPR139, GPR141, GPR142, GPR143, GPR146, GPR148, GPR149, GPR15, GPR150, GPR151, GPR152, GPR153, GPR156, GPR157, GPR158, GPR160, GPR161, GPR162, GPR17, GPR171, GPR173, GPR174, GPR176, GPR179, GPR18, GPR183, GPR19, GPR20, GPR21, GPR22, GPR25, GPR26, GPR27, GPR3, GPR31, GPR32, GPR33, GPR34, GPR35, GPR37, GPR37L1, GPR39, GPR4, GPR42, GPR45, GPR50, GPR52, GPR55, GPR6, GPR61, GPR62, GPR63, GPR65, GPR68, GPR75, GPR78, GPR82, GPR83, GPR84, GPR85, GPR87, GPR88, GPRC5A, GPRC5B, GPRC5C, GPRC5D, GPRC6A, GRM1, GRM2, GRM3, GRM4, GRM5, GRM6, GRM7, GRM8, GRPR, HCAR1, HCAR2, HCAR3, HCRTR1, HCRTR2, HRH1, HRH2, HRH3, HRH4, HTR1A, HTR1B, HTR1D, HTR1E, HTR1F, HTR2A, HTR2B, HTR2C, HTR4, HTR5A, HTR6, HTR7, KISS1R, LGR4, LGR5, LGR6, LHCGR, LPAR1, LPAR2, LPAR3, LPAR4, LPAR5, LPAR6, LTB4R, LTB4R2, MAS1, MAS1L, MC1R, MC2R, MC3R, MC4R, MC5R, MCHR1, MCHR2, MLNR, MRGPRD, MRGPRE, MRGPRF, MRGPRG, MRGPRX1, MRGPRX2, MRGPRX3, MRGPRX4, MTNR1A, MTNR1B, NMBR, NMUR1, NMUR2, NPBWR1, NPBWR2, NPFFR1, NPFFR2, NPSR1, NPY1R, NPY2R, NPY4R, NPY5R, NTSR1, NTSR2, OPN1LW, OPN1MW, OPN1SW, OPN3, OPN4, OPN5, OPRD1, OPRK1, OPRL1, OPRM1, OR10A2, OR10A3, OR10A4, OR10A5, OR10A6, OR10A7, OR10AD1, OR10AG1, OR10C1, OR10G2, OR10G3, OR10G4, OR10G7, OR10G8, OR10G9, OR10H1, OR10H2, OR10H3, OR10H4, OR10H5, OR10J1, OR10J5, OR10K1, OR10K2, OR10P1, OR10Q1, OR10R2, OR10S1, OR10T2, OR10V1, OR10W1, OR10X1, OR10Z1, OR11A1, OR11G2, OR11H1, OR11H12, OR11H4, OR11H6, OR11L1, OR12D2, OR12D3, OR13A1, OR13C2, OR13C3, OR13C4, OR13C5, OR13C8, OR13C9, OR13D1, OR13F1, OR13G1, OR13H1, OR13J1, OR14A16, OR14C36, OR14I1, OR14J1, OR1A1, OR1A2, OR1B1, OR1C1, OR1D2, OR1D4, OR1D5, OR1E1, OR1E2, OR1F1, OR1G1, OR1I1, OR1J1, OR1J2, OR1J4, OR1K1, OR1L1, OR1L3, OR1L4, OR1L6, OR1L8, OR1M1, OR1N1, OR1N2, OR1Q1, OR1S1, OR1S2, OR2A12, OR2A14, OR2A2, OR2A25, OR2A4, OR2A5, OR2A7, OR2AE1, OR2AG1, OR2AG2, OR2AK2, OR2AT4, OR2B11, OR2B2, OR2B3, OR2B6, OR2C1, OR2C3, OR2D2, OR2D3, OR2F1, OR2F2, OR2G2, OR2G3, OR2G6, OR2H1, OR2H2, OR2J2, OR2J3, OR2K2, OR2L13, OR2L2, OR2L3, OR2L8, OR2M2, OR2M3, OR2M4, OR2M5, OR2M7, OR2S2, OR2T1, OR2T10, OR2T11, OR2T12, OR2T2, OR2T27, OR2T29, OR2T3, OR2T33, OR2T34, OR2T35, OR2T4, OR2T5, OR2T6, OR2T8, OR2V2, OR2W1, OR2W3, OR2Y1, OR2Z1, OR3A1, OR3A2, OR3A3, OR4A15, OR4A16, OR4A47, OR4A5, OR4B1, OR4C11, OR4C12, OR4C13, OR4C15, OR4C16, OR4C3, OR4C45, OR4C46, OR4C6, OR4D1, OR4D10, OR4D11, OR4D2, OR4D5, OR4D6, OR4D9, OR4E2, OR4F15, OR4F17, OR4F21, OR4F5, OR4F6, OR4K1, OR4K13, OR4K14, OR4K15, OR4K17, OR4K2, OR4K5, OR4L1, OR4M1, OR4M2, OR4N2, OR4N4, OR4N5, OR4P4, OR4Q3, OR4S1, OR4S2, OR4X1, OR4X2, OR51A2, OR51A4, OR51A7, OR51B2, OR51B4, OR51B5, OR51B6, OR51D1, OR51E1, OR51E2, OR51F1, OR51F2, OR51G1, OR51G2, OR51I1, OR51I2, OR51L1, OR51M1, OR51Q1, OR51S1, OR51T1, OR51V1, OR52A1, OR52A5, OR52B2, OR52B4, OR52B6, OR52D1, OR52E2, OR52E4, OR52E6, OR52E8, OR52H1, OR52I1, OR52I2, OR52J3, OR52K1, OR52K2, OR52L1, OR52M1, OR52N1, OR52N2, OR52N4, OR52N5, OR52R1, OR52W1, OR56A1, OR56A3, OR56A4, OR56A5, OR56B1, OR56B4, OR5A1, OR5A2, OR5AC2, OR5AK2, OR5AN1, OR5AP2, OR5AR1, OR5AS1, OR5AU1, OR5B12, OR5B17, OR5B2, OR5B21, OR5B3, OR5C1, OR5D13, OR5D14, OR5D16, OR5D18, OR5F1, OR5H1, OR5H14, OR5H15, OR5H2, OR5H6, OR5I1, OR5J2, OR5K1, OR5K2, OR5K3, OR5K4, OR5L1, OR5L2, OR5M1, OR5M10, OR5M11, OR5M3, OR5M8, OR5M9, OR5P2, OR5P3, OR5T1, OR5T2, OR5T3, OR5V1, OR5W2, OR6A2, OR6B1, OR6B2, OR6B3, OR6C1, OR6C2, OR6C3, OR6C4, OR6C6, OR6C65, OR6C68, OR6C70, OR6C74, OR6C75, OR6C76, OR6F1, OR6K2, OR6K3, OR6K6, OR6M1, OR6N1, OR6N2, OR6P1, OR6Q1, OR6S1, OR6T1, OR6V1, OR6X1, OR6Y1, OR7A10, OR7A17, OR7A5, OR7C1, OR7C2, OR7D2, OR7D4, OR7E24, OR7G1, OR7G2, OR7G3, OR8A1, OR8B12, OR8B2, OR8B3, OR8B4, OR8B8, OR8D1, OR8D2, OR8D4, OR8G1, OR8G5, OR8H1, OR8H2, OR8H3, OR8I2, OR8J1, OR8J3, OR8K1, OR8K3, OR8K5, OR8S1, OR8U1, OR8U3, OR9A2, OR9A4, OR9G4, OR9I1, OR9K2, OR9Q1, OR9Q2, OXER1, OXGR1, OXTR, P2RY1, P2RY10, P2RY11, P2RY12, P2RY13, P2RY14, P2RY2, P2RY4, P2RY6, P2RY8, PRLHR, PROKR1, PROKR2, PTAFR, PTGDR, PTGDR2, PTGER1, PTGER2, PTGER3, PTGER4, PTGFR, PTGIR, PTH1R, PTH2R, QRFPR, RGR, RHO, RRH, RXFP1, RXFP2, RXFP3, RXFP4, S1PR1, S1PR2, S1PR3, S1PR4, S1PR5, SCTR, SMO, SSTR1, SSTR2, SSTR3, SSTR4, SSTR5, SUCNR1, TAAR1, TAAR2, TAAR5, TAAR6, TAAR8, TAAR9, TACR1, TACR2, TACR3, TAPT1, TAS1R1, TAS1R2, TAS1R3, TAS2R1, TAS2R10, TAS2R13, TAS2R14, TAS2R16, TAS2R19, TAS2R20, TAS2R3, TAS2R30, TAS2R31, TAS2R38, TAS2R39, TAS2R4, TAS2R40, TAS2R41, TAS2R42, TAS2R43, TAS2R45, TAS2R46, TAS2R5, TAS2R50, TAS2R60, TAS2R7, TAS2R8, TAS2R9, TBXA2R, TPRA1, TRHR, TSHR, UTS2R, VIPR1, VIPR2, VN1R1, VN1R2, VN1R4, VN1R5, XCR1, XPR1

Column: DataSheet1.xls-Table_S2-Table_S2_The_differentially_expressed_GPCRs_in_495_primary_prostate_tumor_samples_compared_with_151_non-tumor_ones; DataSheet1.xls-Table_S2-Unnamed_1
Caption: Click here for additional data file
Genes (46): ADCYAP1R1, ADGRD1, ADGRD2, ADGRG4, ADRB3, AGTR1, CCKAR, CNR1, CRHR2, FFAR1, FFAR2, FZD8, GIPR, GPR158, GPR160, GPR17, GPR26, GPR37, GPR78, GRPR, KISS1R, LHCGR, MRGPRX2, NPFFR2, NPY4R, OR10AD1, OR2H2, OR2T10, OR2T5, OR4N4, OR51A7, OR51D1, OR51E1, OR51E2, OR51S1, OR51T1, OR52N4, OR52R1, OR5K2, OR7A5, PTH1R, RGR, RXFP3, SSTR1, SUCNR1, TAS2R38

Column: DataSheet1.xls-Table_S3-Table_S3_The_correlations_between_the_five_over-expressed_GPCRs_and_their_109_positively_correlated_genes
Caption: Click here for additional data file
Genes (6): FZD8, GPR160, GRPR, NPY4R, OR51E2, OR52R1

Column: DataSheet1.xls-Table_S3-Unnamed_1
Caption: Click here for additional data file
Genes (109): ACP1, ACTL6A, ADARB2, ADIPOR1, AP1AR, ARF4, ARF6, ARFGEF3, ATP11B, ATP6V1A, ATP6V1G1, AVL9, BRCC3, C2orf69, C5orf22, C9orf85, CACNA1D, CCDC112, CMPK1, COPB1, COPB2, CPNE3, CUL4B, DARS2, DCAF10, DCUN1D1, DNAAF2, DNAJC21, DTWD2, ECT2, EIF2A, EIF2AK1, EIF2S3, ENOPH1, ERG, FAM120A, FAM199X, FANCF, FOXA1, GMPS, GOLGA4, GOLPH3, GSK3B, HDAC1, HLTF, HMGXB4, HNRNPF, HNRNPK, KLHL7, LRATD2, LRP11, LRRC1, LRRC8B, MAGEB17, MAP7, MMP26, MRPL19, MRPL3, MRPL42, MSH2, NAA50, NARS2, NPY4R2, PAIP1, PDCD10, PDIK1L, PDXDC1, PEX10, PPM1H, PRELID3B, RAB11A, RAB3D, RAD23B, RCHY1, RIOX2, RMI1, RNF2, SCARB2, SEC62, SERP1, SGMS1, SIX4, SLC35A3, SLC35F5, SNX4, SPIN4, STRBP, STRN, TC2N, TFB2M, TLK1, TMEM123, TMEM135, TMEM168, TMEM209, TMEM87A, TSPAN13, TWF1, UBE2K, UBE2N, UCHL5, WDR12, YIPF6, YWHAQ, ZMPSTE24, ZNF138, ZNF146, ZNF253, ZNF260

Column: DataSheet1.xls-Table_S4-Table_S4_Details_of_13_significantly_mutated_GPCRs_identified_by_MutSigCV
Caption: Click here for additional data file
Genes (12): BDKRB1, CNR1, GPR87, GRM1, HTR1E, OR10J1, OR2AE1, OR2D2, OR2M3, OR4D5, OR4P4, OR5D16

Column: DataSheet1.xls-Table_S5-Table_S5_39_DEGpcrs_differentially_expressed_between_the_mutated_and_unmutated_groups_of_other_36_GPCRs
Caption: Click here for additional data file
Genes (35): ADGRB1, ADGRB3, ADGRE2, ADGRF4, ADGRL1, ADGRL2, ADGRL3, ADGRV1, ADORA3, CALCR, CASR, CCR1, GABBR2, GPR158, GPR87, GRM1, GRM5, HTR1E, LGR5, MRGPRX1, MRGPRX4, OR10G8, OR10Z1, OR2M3, OR2T12, OR4C13, OR4D5, OR4P4, OR52L1, OR5D16, OR5W2, OR6K2, SSTR1, TAS1R2, TBXA2R

Column: DataSheet1.xls-Table_S5-Unnamed_3
Caption: Click here for additional data file
Genes (39): ADCYAP1R1, ADGRD1, ADGRD2, ADRB3, AGTR1, CCKAR, CNR1, CRHR2, FFAR2, FZD8, GIPR, GPR158, GPR160, GPR17, GPR26, GPR37, GPR78, GRPR, KISS1R, NPFFR2, NPY4R, OR10AD1, OR2H2, OR2T10, OR4N4, OR51D1, OR51E1, OR51E2, OR51S1, OR51T1, OR52N4, OR52R1, OR5K2, OR7A5, PTH1R, RGR, RXFP3, SSTR1, SUCNR1

Column: DataSheet1.xls-Table_S6-Unnamed_4
Caption: Click here for additional data file
Genes (251): ADCYAP1R1, ADORA1, ADORA3, ADRB1, ADRB2, AGTR1, BDKRB1, C5AR1, CALCR, CALCRL, CASR, CCKAR, CCKBR, CCR6, CELSR1, CELSR2, CELSR3, CHRM1, CHRM2, CHRM3, CMKLR1, CNR1, CRHR1, CRHR2, CXCR1, DRD1, DRD2, DRD3, DRD5, EDNRA, EDNRB, F2R, F2RL2, F2RL3, FPR2, FZD1, FZD10, FZD4, FZD7, GABBR1, GALR1, GHSR, GLP1R, GPR137B, GPR142, GPR148, GPR149, GPR15, GPR150, GPR160, GPR161, GPR162, GPR19, GPR21, GPR25, GPR26, GPR27, GPR37, GPR37L1, GPR4, GPR62, GPR68, GPR75, GPR78, GPR83, GPR84, GPR87, GPR88, GPRC5B, GPRC5C, GRM1, GRM3, GRM5, GRM6, GRM7, GRM8, HCRTR1, HTR1A, HTR1E, HTR2A, HTR2B, HTR5A, HTR6, HTR7, LGR4, LGR6, LHCGR, LPAR1, LPAR3, LPAR5, LTB4R, LTB4R2, MC2R, MC3R, MC5R, MCHR1, MCHR2, MLNR, MRGPRF, MRGPRX4, MTNR1A, MTNR1B, NMBR, NMUR2, NPBWR1, NPSR1, NPY1R, NPY5R, OPN5, OPRD1, OPRM1, OR10A2, OR10A3, OR10A4, OR10A6, OR10G4, OR10G9, OR10J1, OR10J5, OR10K2, OR10P1, OR10S1, OR10T2, OR10V1, OR10X1, OR10Z1, OR11A1, OR12D2, OR12D3, OR13J1, OR14J1, OR1A2, OR1F1, OR2AG1, OR2AG2, OR2AT4, OR2D2, OR2D3, OR2Y1, OR3A2, OR4A15, OR4A16, OR4C11, OR4C12, OR4C16, OR4C6, OR4D1, OR4D11, OR4D2, OR4D5, OR4D6, OR4K2, OR4N5, OR4S2, OR51B2, OR51B4, OR51B5, OR51B6, OR51E2, OR51I1, OR51I2, OR51M1, OR51Q1, OR52A1, OR52B2, OR52E8, OR52L1, OR52N1, OR52N2, OR52N5, OR56A3, OR56B1, OR56B4, OR5A1, OR5AN1, OR5AS1, OR5D13, OR5D14, OR5D16, OR5D18, OR5I1, OR5L1, OR5L2, OR5P2, OR5P3, OR5T1, OR5V1, OR5W2, OR6A2, OR6B3, OR6C4, OR6C74, OR6K2, OR6K3, OR6K6, OR6M1, OR6N1, OR6N2, OR6P1, OR6T1, OR6X1, OR6Y1, OR7A5, OR7C2, OR7D4, OR7G1, OR8B12, OR8B2, OR8B4, OR8B8, OR8D1, OR8D2, OR8D4, OR8H1, OR8J3, OR8K3, OR8K5, OR9A4, OXGR1, OXTR, P2RY13, PRLHR, PROKR2, PTGDR, PTGER2, PTGER3, PTGER4, PTH1R, PTH2R, QRFPR, RGR, RXFP1, RXFP4, S1PR1, S1PR2, S1PR4, S1PR5, SCTR, SMO, SSTR1, SSTR4, TAAR2, TAAR9, TACR2, TACR3, TAS2R38, TBXA2R, TRHR, TSHR, VIPR1, VIPR2

Column: DataSheet1.xls-Table_S7-Table_S7_Correlations_between_the_expression_and_DNA_methylation_levels_of_DEMGs_from_494_primary_PRAD_patients
Caption: Click here for additional data file
Genes (17): ADCYAP1R1, AGTR1, CCKAR, CNR1, CRHR2, GPR158, GPR160, GPR26, GPR37, GPR78, LHCGR, OR51E2, OR7A5, PTH1R, RGR, SSTR1, TAS2R38
